Paper: PMC13589609
Gene lists read by software from the paper's tables and supplementary files (Rummagene). Names were converted to human gene symbols, whatever the organism studied; row order is not kept.

Column: 41586_2026_10992_MOESM3_ESM.xlsx-31_Agr_Genes-Table_S31_Genes_mapped_to_genome-wide_significant_agreeableness_SNPs
Genes (46): ABCB9, ACAD10, ALDH2, ARL6IP4, ATXN2, BLK, BRAP, CADM2, CLDN23, DCDC1, DEFB135, DEFB136, DPYD, EFNA5, ERI1, FAM167A, FOXH1, FOXP2, GATA4, GSK3B, HECTD4, KIFC2, KMT5A, LSAMP, MAPKAPK5, MED27, MFHAS1, MSRA, MTMR9, NAA25, NR2F1, OGFOD2, PINX1, PITPNM2, PPP1R16A, PRAG1, PTPN11, RILPL2, RP1L1, SEMA6D, SH2B3, SOX7, TCF4, TNKS, XKR6, ZFHX4

Column: 41586_2026_10992_MOESM3_ESM.xlsx-32_Con_Genes-Table_S32_Genes_mapped_to_genome-wide_significant_conscientiousness_SNPs
Genes (140): ABHD12, ADGRV1, ADK, AKAP6, ANKS1B, AP3M1, ARF5, ARID1B, ARID5B, ARL3, ATOSB, BANK1, BAZ2B, BMAL1, C22orf31, CADM2, CALN1, CCDC117, CD302, CFAP141, CHD3, CHEK2, CHRM1, CNTROB, CTBP2, CTTNBP2, CUL9, CXXC4, DIAPH3, EFCAB5, EMB, FADS1, FADS2, FANCG, FEN1, FOXP2, GABRB2, GATAD2B, GCC1, GEMIN5, GINS1, GKAP1, GUCY2D, HCN1, HSCB, IRS2, ITPKA, KCNAB3, KIF27, LGR4, LRP1B, LRRC4, LRRTM4, LTAP1, LY75, LY75-CD302, MAPRE2, MEF2C, NAA38, NDST3, NDUFAF1, NPC1, NRXN1, NRXN3, NSF, NSRP1, NTRK2, NUP210L, NUSAP1, OIP5, OPRM1, PARP8, PAX4, PDE1C, PDE4B, PDZD8, PIGO, PIK3R1, PITPNM3, PRSS35, PTK7, PTPRK, PYGB, RAD51AP2, REEP3, RERE, RHOQ, RIOK3, RMC1, RORA, RPTOR, RTF1, SAMD12, SEMA6A, SEMA6D, SFXN2, SGCZ, SGIP1, SHB, SLC18A2, SLC22A6, SLC39A8, SLC45A1, SLC6A4, SMAP1, SNAP91, SND1, SNX29, SOX6, SPATA31G1, SRF, SSH2, STAT6, STIL, STOML2, SUFU, TAL1, TENM2, TET2, TET3, TMEM258, TMEM26, TOP2B, TRAPPC1, TRIM8, UBAP2L, UBE2E3, VCL, VCP, VRK2, WBP1L, XBP1, ZNF260, ZNF382, ZNF461, ZNF529, ZNF566, ZNF567, ZNF850, ZNRF3

Column: 41586_2026_10992_MOESM3_ESM.xlsx-33_Neu_Genes-Table_S33_Genes_mapped_to_genome-wide_significant_neuroticism_SNPs
Genes (783): ABT1, ACO2, ACP2, ACVR1B, ACVR2A, ACVRL1, ADTRP, AGBL1, AGBL2, AGBL4, AHI1, AKAP10, AKAP6, ALKBH5, AMBRA1, AMIGO3, AMT, ANGPTL2, ANKDD1A, ANKK1, ANKRD10, ANKS1B, APLNR, ARB2A, AREL1, ARFGAP2, ARHGAP1, ARHGAP15, ARHGAP27, ARHGEF15, ARIH2, ARK2C, ARL17B, ARPP21, AS3MT, ASB18, ASCC3, ASTN2, ASXL3, ATAD2B, ATG13, ATRN, AURKB, B3GALT4, B3GLCT, BAIAP2, BAIAP2L1, BBX, BCHE, BCKDK, BCL7C, BEND5, BHLHE22, BICDL1, BLK, BLTP1, BMAL1, BNIPL, BOLA1, BRD3, BRI3, BRINP3, BSN, BTBD18, BTN1A1, BTN2A1, BTN2A2, BTN3A1, BTN3A2, BTN3A3, C19orf81, C1QTNF4, C1orf56, C3orf62, C8orf74, CABCOCO1, CABP1, CACNA1E, CACNA2D2, CADM1, CADM2, CADM3, CADPS, CALB2, CALN1, CALU, CAMKV, CAMTA1, CARMIL1, CBFA2T3, CCDC134, CCDC71, CCDC85A, CD40, CDC42SE1, CDH12, CDH4, CDH9, CDHR4, CELF1, CELF4, CELSR3, CEP120, CFAP77, CHADL, CHAF1A, CHD7, CHMP3, CHORDC1, CHRM4, CILP2, CIMIP7, CKAP5, CLASP2, CLDN23, CLDN25, CLP1, CLUH, CNNM2, CNTN5, CNTNAP2, COLEC10, CPSF7, CRB1, CREB3L1, CRHR1, CRIP3, CSDC2, CSMD1, CSMD2, CSNK1G1, CSNK1G3, CSTPP1, CTC1, CTF1, CTNND1, CTSB, CTTNBP2, CUTA, CYB561A3, CYB561D2, CYP7B1, CYS1, CYSTM1, DAG1, DALRD3, DAXX, DCC, DDB1, DDB2, DEFB130A, DEFB134, DEFB135, DEFB136, DENND1B, DESI1, DGKI, DGKZ, DIS3L, DLGAP2, DLST, DMAP1, DNAH14, DNM3, DOP1A, DPYD, DRD2, DSCAML1, DTD1, ECE1, EFNA5, EFR3A, EIF4G3, ELAVL2, ELAVL4, ELP4, EMB, EMCN, EML2, EMX2, ENAH, EP300, EPHB1, ERBB4, ERI1, ERI3, ETNK1, EXD2, EXOC4, EYA2, F2, FAM120A, FAM120AOS, FAM167A, FAM178B, FAM180B, FAM186B, FAM228A, FAM228B, FAM53C, FANCL, FARP1, FBXL17, FBXL19, FBXO31, FCF1, FDFT1, FES, FHIP2B, FHIT, FIGN, FNBP4, FOXP1, FOXP2, FPGT-TNNI3K, FRAT2, FSTL5, FTCDNL1, FURIN, GAB2, GABBR1, GABPB2, GALNT10, GALNT16, GALNT2, GATA4, GATAD2A, GBE1, GLIS3, GLT8D1, GLYR1, GMPPB, GNAI2, GNAT1, GNAZ, GNL3, GOLPH3L, GPC6, GPM6A, GPR52, GPX1, GRIK3, GRIN2B, GRM3, GRM5, GRM7, GRM8, GSTCD, H1-1, H1-4, H1-5, H1-6, H2AC11, H2AC13, H2AC14, H2AC15, H2AC16, H2AC17, H2AC20, H2AC21, H2AC4, H2AC6, H2AC7, H2BC11, H2BC13, H2BC14, H2BC15, H2BC17, H2BC21, H2BC3, H2BC5, H3C1, H3C10, H3C11, H3C12, H3C2, H3C3, H3C4, H3C8, H4C1, H4C11, H4C12, H4C13, H4C2, H4C3, H4C5, H4C8, HAPLN4, HAT1, HCN1, HDAC9, HES5, HFE, HIVEP1, HMGN4, HP1BP3, HR, HSD3B7, HSPA5, HSPH1, HTR4, HYAL1, HYAL2, HYAL3, IFRD2, IGSF21, IGSF9B, IHO1, IL20RB, IL21, IMPDH2, INF2, INKA1, INSYN1, INTS12, IP6K1, IP6K2, IPO9, IQSEC3, ITCH, ITIH1, ITIH3, ITIH4, ITPR3, JAM3, JDP2, KANSL1, KAT8, KBTBD4, KCNC1, KCNH3, KCNIP4, KCNJ3, KCNN3, KCNS1, KCTD10, KCTD21, KDM3A, KDM3B, KHDRBS2, KIAA0825, KIF17, KIFC1, KIRREL3, KIT, KLF11, KLF17, KLHDC8B, L3MBTL2, LAMB2, LARGE1, LHFPL3, LHX8, LINGO1, LINGO2, LLGL1, LMOD1, LMTK1, LMTK2, LONRF1, LRFN2, LRFN5, LRP4, LRRC37A, LRRC4C, LRRC53, LRRC7, LRRIQ3, LSAMP, LSMEM2, LTBP2, MAD1L1, MADD, MAGI1, MAL2, MAN1A2, MAP1LC3B, MAPT, MAS1L, MAU2, MBD5, MBNL2, MCHR1, MCTP1, MDFIC, MDH1, MDK, MED19, MED27, MEF2C, MEI1, METAP1D, MFAP3, MFHAS1, MFSD1, MFSD2B, MLLT10, MLLT11, MMAB, MMRN1, MMS22L, MON1A, MON1B, MON2, MPPED2, MSL2, MSRA, MST1, MST1R, MTCH2, MTMR11, MTMR3, MTMR9, MUSTN1, MVK, MYBPC3, MYO15A, MYO1H, NAALAD2, NAGA, NARS2, NAV1, NCAM1, NCAPD3, NCK1, NCKIPSD, NCOA5, NCOR2, NDST3, NDUFA13, NDUFAF3, NDUFS3, NEGR1, NEIL2, NEK10, NEK4, NFIA, NICN1, NKAPL, NLGN1, NOL4, NOS1, NOVA2, NOX4, NPM1, NPRL2, NR1H3, NR4A2, NR4A3, NRXN1, NSF, NT5C2, NT5DC2, NTM, NTRK2, NUDT18, NUP160, NWD2, NYAP2, OLR1, OR10C1, OR11A1, OR12D2, OR12D3, OR14J1, OR2B2, OR2B3, OR2B6, OR2H1, OR2H2, OR2J1, OR2J2, OR2J3, OR2W1, OR4B1, OR4C3, OR4C46, OR4S1, OR4X2, OR5B17, OR5D14, OR5V1, OR9I1, OR9Q1, OR9Q2, ORAI3, ORC4, OTUD7B, OTX2, PABPC1L, PACSIN3, PAFAH1B1, PALM, PANK4, PARP8, PAX6, PBRM1, PBXIP1, PCCB, PCDH9, PCLAF, PCLO, PEBP1, PELI1, PER1, PFAS, PFDN1, PFDN6, PFKFB4, PGBD1, PGM3, PGPEP1, PHF1, PHF2, PHF21A, PHF5A, PID1, PINX1, PLCH2, PLCL2, PLEKHM1, PMM1, PMVK, POLR3H, POM121L2, POU5F2, POU6F2, PPL, PPP1R3B, PPP2R3A, PPP6C, PRAG1, PRKCA, PRKD1, PROX2, PRPF40B, PRSS12, PRSS16, PRSS36, PRSS53, PRSS55, PRSS8, PSMC3, PTAR1, PTCH1, PTGIS, PTN, PTPMT1, PTPRJ, PYGO2, QRICH1, RAB27B, RAB2A, RAB35, RABEPK, RABGAP1L, RALGPS1, RANGAP1, RANGRF, RAPSN, RASSF1, RBFOX1, RBM12B, RBM26, RBM5, RBM6, RBX1, RCN1, REEP1, RERE, RGL2, RHOA, RNF103-CHMP3, RNF123, RORA, RP1L1, RPA1, RPS18, RPS6KL1, RSPH14, RSRC1, SAMD3, SCAI, SCAND3, SCGN, SDCCAG8, SDHAF2, SDK1, SELENOH, SEMA3F, SEMA6D, SEPTIN4, SERGEF, SERPING1, SETBP1, SETD1A, SETD5, SF3B4, SFMBT1, SFTA3, SH2D5, SH3GL1, SHANK1, SHANK3, SHISA4, SHISA9, SHOX2, SIM1, SIPA1L1, SKIDA1, SLC12A5, SLC17A1, SLC17A2, SLC17A3, SLC17A4, SLC22A7, SLC25A12, SLC25A17, SLC25A35, SLC35G2, SLC35G5, SLC39A13, SLC43A1, SLC44A5, SLC7A5, SLC7A8, SMYD4, SNCA, SND1, SNTB1, SNU13, SORCS2, SORCS3, SOX14, SOX5, SOX6, SOX7, SP4, SPAG16, SPATS2, SPCS1, SPI1, SPPL2C, SREBF2, ST13, ST6GAL2, ST6GALNAC3, ST8SIA1, STAB1, STAG1, STH, STIMATE, STIMATE-MUSTN1, STK24, STK4, STX1B, STX4, SUDS3, SUGP1, SV2A, SYCE1L, SYNGAP1, SYT3, TAFA4, TAFA5, TAOK3, TAPBP, TBC1D1, TCF4, TCTA, TEF, TENM2, TEX14, TIMM17A, TKFC, TLR4, TM6SF2, TMBIM6, TMEM106B, TMEM115, TMEM120B, TMEM138, TMEM161B, TMEM200A, TMEM216, TMEM26, TMEM67, TMPRSS5, TMX2, TNKS, TNNI3K, TOB1, TOB2, TOMM34, TOP3B, TOX3, TRAIP, TRHDE, TRIM27, TRIM38, TRPM3, TRPS1, TSNARE1, TSSK6, TTBK1, TTC12, TTC29, TUSC2, TYR, UBA7, UBD, UBE2L6, UBE2W, UBE3B, UBE3D, UBN1, UBXN2A, UBXN6, UGP2, UQCC2, UQCC5, USP19, USP24, USP28, USP35, USP4, VAMP2, VKORC1, VPS54, VRK2, VSIG10, VWC2L, WBP2NL, WDPCP, WDR46, WDR6, WFIKKN2, WNT3, WSCD2, XKR6, XPNPEP3, XRCC6, YJEFN3, YLPM1, YPEL4, ZBTB20, ZBTB22, ZBTB34, ZC3H7B, ZCCHC14, ZCCHC7, ZDHHC5, ZFAT, ZFP64, ZIC1, ZKSCAN3, ZKSCAN4, ZKSCAN8, ZMYND10, ZMYND8, ZNF146, ZNF165, ZNF184, ZNF311, ZNF322, ZNF391, ZNF408, ZNF462, ZNF507, ZNF565, ZNF646, ZNF668, ZNF688, ZNF764, ZNF800, ZNF804A, ZSCAN12, ZSCAN16, ZSCAN23, ZSCAN31, ZSCAN5A, ZSCAN9, ZW10

Column: 41586_2026_10992_MOESM3_ESM.xlsx-34_Ope_Genes-Table_S34_Genes_mapped_to_genome-wide_significant_openness_to_experience_SNPs
Genes (251): ACKR1, AFF3, AK9, AMIGO3, AMT, APEH, ARHGEF2, ARID1B, ARIH2, ATP2A1, ATXN2L, BAG5, BBS1, BDNF, BEND4, BRMS1, BRWD1, BSN, C3orf62, CACNA2D2, CADM3, CAMKV, CAMTA1, CCDC68, CCDC71, CCDC87, CCS, CD164, CD248, CDH11, CDHR4, CELF1, CELSR3, CEP170, CHST10, CHST8, CIMIP7, CIT, CLIP4, CLK2, CNIH2, CNOT4, CNTN2, COA8, COL7A1, CTSF, CYB561D2, DAG1, DALRD3, DISP3, DLG2, DNAAF10, DPP3, DSTYK, ELOVL7, ENAH, ERCC8, FAM135B, FAM221B, FBXL17, FCER1A, FIG4, FOXH1, FOXO3, FOXP1, FRMD4B, GABRG3, GMPPB, GNAI2, GNAT1, GPC5, GPX1, GSDME, H1-3, H1-4, H2AC14, H2AC17, H2AC6, H2AC7, H2AC8, H2BC14, H2BC17, H2BC5, H2BC9, H3C10, H3C12, H3C4, H3C6, H3C7, H3C8, H4C11, H4C12, H4C4, H4C5, H4C6, H4C7, H4C8, HAX1, HCN3, HINT2, HMGN1, HYAL2, IFI30, IHO1, IMPDH2, INKA1, IP6K1, IP6K2, ITSN1, KHDC4, KIF24, KIFC2, KLC1, KLC2, KLHDC8B, LAMB2, LAMTOR2, LENG8, LGR4, LIN7C, LONRF2, LRFN4, LRP1B, LRRN2, LSAMP, LTAP1, MAN2A1, MEF2C, MICAL1, MON1A, MRPL11, MST1, MST1R, MTCH2, MYL11, MYORG, NAA11, NCKIPSD, NCOA1, NDUFAF2, NDUFAF3, NEGR1, NEK4, NFATC2IP, NICN1, NPAS4, NPR2, NPRL2, NRXN1, NUDT2, OR13J1, P4HTM, PACS1, PBRM1, PC, PCDH17, PCLO, PELI3, PFKFB4, PIK3R2, PMFBP1, PNO1, PPIL6, PPP1R13B, PPP3R1, PRKAR2A, PSMG1, PTMA, PTPN21, PTPRT, QRICH1, RAB1B, RAB27B, RASSF1, RBBP5, RBFOX1, RBM14, RBM14-RBM4, RBM33, RBM4, RBM6, RCE1, RHOA, RIMS3, RIN1, RIT1, RNF123, ROBO2, RXFP4, SCAMP3, SDCCAG8, SEMA3F, SEMA6D, SEPTIN1, SH2B1, SH3D19, SHANK3, SLC22A7, SLC25A20, SLC26A6, SLC29A2, SLC30A9, SMPD2, SOX2, SPAG8, SPATA7, SPMIP6, SPTBN2, SSR2, STIMATE, STIMATE-MUSTN1, SYT12, TCF4, TCTA, TMCC2, TMEM115, TMEM151A, TMEM33, TMEM81, TMEM89, TMEM8B, TONSL, TOP6BL, TOX, TRAIP, TSHZ3, TTBK1, TUFM, TUSC2, TUSC3, UBA7, UBAP2L, UBQLN4, UCN2, UQCC5, USP19, USP4, WDR6, WDR82, XRCC3, YIF1A, YWHAE, ZBTB24, ZDHHC24, ZFTRAF1, ZFYVE21, ZKSCAN8, ZMYND10, ZNF48, ZSCAN16, ZSWIM6
